Paper: PMC4237494
Gene lists read by software from the paper's tables and supplementary files (Rummagene). Names were converted to human gene symbols, whatever the organism studied; row order is not kept.

Column: tx500298n.nxml--AKR
Caption: NADPH:quinone oxidoreductase (NQO1) and greater than that observed with the carbonyl reductases CBR1 and CBR**3**  Specific Activities for the Conjugation of B[a]P-7,8-Catechol and Reduction of B[a]P-7,8-DioneNQO1AKR7A2AKR1C1sCOMTSULT1A1UGT1A3
Genes (9): AKR1A1 AKR1B1 AKR1B10 AKR1C1 AKR1C2 AKR1C3 AKR1C4 AKR7A2 AKR7A3

Column: tx500298n.nxml--human_recombinant_enzyme
Genes (5): AKR1C1 AKR7A2 NQO1 SULT1A1 UGT1A3
